Paper: PMC3480380
Gene lists read by software from the paper's tables and supplementary files (Rummagene). Names were converted to human gene symbols, whatever the organism studied; row order is not kept.

Column: pone.0047067.s008.docx-0-Unnamed_0
Caption: (Table S2), and 103 mRNAs were commonly downregulated in both HN5 and FaDu cells (**Table S3**)  mRNAs downregulated by miR-7 in both HN5 and FaDu cells. List of mRNAs identified by microarray analysis as significantly downregulated in both HN5 and FaDu cells 24 h after transient transfection with miR-7 relative to miR-NC.(DOCX)  Click here for additional data file
Genes (99): UBE2J1 EGFR PRMT2 ELK1 SLC35A5 RSBN1 ACO2 PSME3 NCEH1 UBE2N NDFIP2 TMEM69 ANKS1A STX6 GALE PKMYT1 CHEK1 SERP1 SRF KMT5A SRM SACK1A CPA4 SLC39A11 TGFA TMEM97 RAF1 SLC35A4 VPS26A RRP7A TMED9 PKP2 RAB11FIP5 TIPARP CMTM4 ZYX ACSL4 DNAJC15 LITAF CHAMP1 RHBDF2 EIF2AK1 SDC4 POLE4 PPRC1 UBE2D4 CALM3 ITFG2 CALU METRNL SNAP29 SH3BP4 TMEM14C SLC66A2 TMEM43 TTLL12 SLC25A15 NUDCD3 BLOC1S4 UBE3C CCNE1 TGOLN2 STX5 CKAP4 IL1B GLO1 ADO FOXN3 SKP1 SLC39A3 EIF2S3 CNN3 AGK ARMC10 SLC61A1 NR1H2 EXOSC2 ZDHHC9 SMARCD1 VGLL4 UBQLN4 CRTAP DYM C1QTNF6 WDR72 LEMD3 RNF5 UHRF1 CTDSPL ADPRS TMEM184B ZNF395 BCL2L12 EHD1 SRSF4 DAZAP2 THAP12 RMDN3 RAB5B

Column: pone.0047067.s006.docx-0-Gene_Symbol
Caption: One hundred and seventy nine mRNAs were significantly downregulated by miR-7 in HN5 cells (**Table S1**)  mRNAs downregulated by miR-7 in HN5 cells. List of mRNAs identified by microarray analysis as significantly downregulated in HN5 cells 24 h after transient transfection with miR-7 relative to miR-NC.(DOCX)  Click here for additional data file
Genes (167): SRF ITFG2 REXO1 SH3BP4 KMT5A UBQLN4 CALM3 PRMT2 ACSL4 EIF2S3 ZNF395 TGFA PSME3 TMEM254 METRNL PPRC1 NUDCD3 CKAP4 SLC39A3 CTDSPL SPRING1 ORAI1 SNAP29 KBTBD2 PORCN DAZAP2 CNTNAP2 PLEC SYK SLC66A2 SDC4 RSBN1 SUSD6 ACO1 WDR4 LITAF PLXNA1 SH3RF2 SERP1 C1QTNF6 TYRO3 IL7R IL1B ST3GAL5 DYM HIP1 TIPARP NR1H2 SLC45A3 ELK1 MAML1 UBE3C CHEK1 MGLL POLE4 SMARCA4 PUS1 SKP1 TMEM184B TUSC2 PIK3CD INF2 ADPRS IKBKE IGSF3 RHBDF2 SIGMAR1 CMTM4 UHRF1 CCNE1 TMED9 SLC61A1 EXTL3 ATPSCKMT SRSF4 BCL2L12 CBL CHAMP1 ZYX MICALL1 AMMECR1 SELENOW SMARCD1 SRM DNAJC15 NFKB1 SLC39A11 EXOSC2 TBC1D2B CPTP PKMYT1 MAZ ATP1B3 TMEM69 ADCY9 ACO2 SPATA2 PAK1 EHD1 THAP12 HBEGF RNF40 PLLP DUSP7 SLC35A5 BNC1 GLO1 SLC35A4 RAB5B SACK1A CRTAP TMEM14C RELA VGLL4 ADO RYK RAB11FIP5 ISY1 LEMD3 TMEM43 STX5 BLOC1S4 EGFR GLS RNF38 STX6 HAS3 TPGS2 RRP7A NDFIP2 LYPD3 EIF2AK1 NDE1 FOXN3 SLC6A9 SLC25A15 CALU TMEM97 UBE2J1 ANKS1A CXCL8 ZDHHC9 RNF5 UBE2D4 TGOLN2 AGK CLDN1 TTLL12 SNCA CPA4 PKP2 PHC2 RMDN3 GALE PKP1 SACK1D VPS26A LBH RAF1 CNN3 WDR72 MSC GNA12 NCEH1 BIN1 ARMC10 UBE2N

Column: pone.0047067.s007.docx-0-Gene_Symbol
Caption: HN5 cells (Table S1), 357 mRNAs were significantly downregulated in FaDu cells by miR-7 (**Table S2**)  mRNAs downregulated by miR-7 in FaDu cells. List of mRNAs identified by microarray analysis as significantly downregulated in FaDu cells 24 h after transient transfection with miR-7 relative to miR-NC.(DOCX)  Click here for additional data file
Genes (289): ARHGAP1 COMMD7 LANCL1 RNF5 TMEM97 SLC25A10 TRIM8 METRNL CNOT8 PRMT2 BLOC1S4 SCNN1A RIPOR1 NXT2 AIF1L C1QTNF6 RPS19BP1 SLC29A2 MMP13 DCAF12 SEL1L3 ATF5 PDXDC1 IPO11 NOL6 PIGH MXRA5 TMUB2 UBN1 STX6 RNF181 SLC35A5 CALU SLC75A1 SUPT4H1 NCLN AP3M1 JADE3 NEDD8 RYK TXLNA SLC9A1 KLK6 FAM89B CTDSPL MED1 NBL1 KMT5A TCF12 LGALS3BP VGLL4 NCEH1 PPRC1 TMEM219 ALDH1A3 SRF ZNF395 TMEM43 ALG3 UBE2D4 EHD1 SH3BP4 CEP41 HECTD3 AGK KDM5B TMEM14B SRSF4 COXFA4 APLP2 RAB11FIP5 RCC2 RSPRY1 IL1B BCL3 ADPRS NIF3L1 ID1 RAB5B EIF2AK1 STMN3 ELF3 ANKS1A PTK2 LYPLA1 SLC35A4 SERP1 SSU72 DYM CCND2 IMPDH2 PEX19 RHBDF2 POLE4 SERPINB6 TBCD CDC37 JAG2 RPL15 TOMM6 VPS25 KRT6A EEF1A1 CMTM4 ARMC10 PURB UHRF1 ZDHHC9 UBAP1 EGFR CRTC3 SMARCD1 RPL37A S100A2 MT1E SNAP29 GAD1 GSTT1 LPCAT1 DHCR24 FRMD8 EIF2S3 TIPARP EMC6 TGOLN2 AKR7A2 RAC1 TSEN34 LAMC2 RPL26 TGFA ANKFY1 CNN3 TMEM14C PKP2 SLC66A2 EIF2B3 IGFL1 MPDU1 OLR1 CCNE1 SPNS1 SLC39A11 PES1 CHEK1 TMEM134 ARHGAP23 ITFG2 ATP1B3 ATP9A ACSL4 CYB561A3 CPA4 UBE2N PACS1 OXSR1 SLC61A1 ELK1 NR1H2 ATG7 RNF114 RSBN1 LITAF DHX33 PAQR4 SACK1A TUFT1 KRT80 CAV1 SHISA5 UTP14A EXOSC2 RAF1 ILF3 NSMAF YWHAB TAPBP RRP7A ACO2 TMEM69 PIK3CB HOMER2 NDFIP2 PATL1 PFN2 IL1RN TMED9 GALE TMEM184B XPR1 FGFR3 TRMT13 KPNA6 RFNG COG2 SCARB2 RPL22 SKP1 ARF4 WDR36 CKAP4 UBE2J1 PSME3 WBP2 NUB1 ZYX NUDCD3 SDC4 TTLL12 UBE3C DUSP23 FOXN3 RHOD PKMYT1 DNAJC15 OGT USP39 SLC25A15 NQO1 GRINA PIK3R2 AUP1 FST MARCKSL1 PAK2 SRRM2 TMEM150A NFIA PCSK7 MRPL10 IDE WDR72 RMDN3 SERPINE2 VDAC1 ALDOC CALM3 PRICKLE4 THAP12 PCNX3 DHCR7 MGAT2 CHAMP1 SCAP SLC71A2 TNFAIP2 POLE3 KRT13 MIF4GD RUSC1 BCL2L12 HMGN4 ABLIM1 UBXN2B PIGS SDHC ZDHHC16 RPL34 SRM TAP2 VPS26A CTDSP2 PTGES AKR7A3 VPS26C STX5 UBQLN4 EED SLC39A3 CDK7 LEMD3 GLO1 SLC25A39 DAZAP2 CAPZA1 SERF2 CSNK2A2 CNRIP1 SLC35B2 CRTAP TMED10 DCAF7 P3H2 PIP4K2C VAMP8 TRIB1 SIGMAR1 ATP2C1 ADO
